Source: Rummagene, which extracts columns of genes from supplementary tables. Genes are given as human symbols even where the study used another organism, and not in the table's order.

Genes (10): MPO ESR1 AKT1 MMP9 SRC PPARG EGFR IL2 PTGS2 MMP2
Column: medi-104-e43439.nxml-Table_4-Target

Paper: PMC12303530
